Source: Rummagene, which extracts columns of genes from supplementary tables. Genes are given as human symbols even where the study used another organism, and not in the table's order.

Genes (35): MARCHF7, SUMO3, AURKA, PRMT2IP, BAZ1A, UBA2, RNF111, TRIM35, KIF4A, HIPK2, HIPK1, ESR1, USP15, ZNF598, SIMC1, RAD18, PIAS1, ZNF518B, TOPORS, ATG7, PIAS2, NCOR2, RAD54L2, SUMO2, PIAS3, ARID5B, ALG13, XIAP, BSG, RLIM, PPIL2, MKRN2, UBA6, PRRC2B, KIF5C
Column: cb4c00606_si_001.xlsx-Sheet1-Gene

Paper: PMC11574758
